Paper: PMC12146826
Gene lists read by software from the paper's tables and supplementary files (Rummagene). Names were converted to human gene symbols, whatever the organism studied; row order is not kept.

Column: PATH-266-337.nxml-Table_3-Unnamed_2
Genes (7): ARID1A TP53 BRAF GNAS RNF43 ALK CDKN2A

Column: PATH-266-337.nxml-Table_3-Unnamed_9
Genes (7): TP53 ALK GNAS KRAS CDKN2A BRAF TGFBR2

Column: PATH-266-337-s001.docx-1-Invasive_carcinoma_1
Genes (6): TP53 ARID1A RNF43 TGFBR2 GNAS AKT1

Column: PATH-266-337-s001.docx-2-Invasive_carcinoma_1
Genes (8): GNAS SMAD4 MAP2K1 TP53 CDKN2A AKT1 RNF43 ALK

Column: PATH-266-337-s001.docx-2-2
Genes (7): MAP2K1 TP53 RNF43 SMAD4 CDKN2A GNAS AKT1
